Paper: PMC11499095
Gene lists read by software from the paper's tables and supplementary files (Rummagene). Names were converted to human gene symbols, whatever the organism studied; row order is not kept.

Column: fimmu-15-1440974.nxml-Table_1-Gene
Genes (14): ALOX15, CD14, CD209, CD274, CD80, HK2, HLA-DRB1, ICAM1, IDO1, IL10, IL6, MRC1, PTGS2, THY1
